Paper: PMC12127147
Source: Rummagene, which extracts columns of genes from supplementary tables. Genes are given as human symbols even where the study used another organism, and not in the table's order.

Column: supplementary_data_1_bbaf252.xlsx-Sheet1-Supplementary_Data_1_Genes_associated_to_Hypermethylation_and_hypomethylation_in_a_pan-cancer_manner
Genes (841): AACS AADACL2 ABCB11 ABCE1 ABCF1 ABI1 ABT1 ACACA ACOT7 ACTL6A ACTL8 ADAM15 ADAMDEC1 ADH7 ADIPOR1 ADISSP ADORA2B AKR1B15 AKT1S1 ALG3 ANAPC11 ANKRD13B ANKRD35 ANLN AP2S1 APCDD1 APOBEC3B ARHGAP11A ASPM ATAD2 ATAD3A ATG9B ATP1B3 ATP2A2 AUNIP AUP1 AURKA AURKB AVPI1 B3GALNT2 B4GALNT4 B4GALT2 BAK1 BCAS1 BCL10 BCL2L12 BCL3 BEND3 BEST2 BICDL2 BIRC5 BLOC1S3 BMAL2 BMS1 BOLA3 BOP1 BPIFB4 BRI3BP BRIP1 BRME1 BUB1 BYSL C11orf87 C19orf73 C2orf66 C2orf78 C6orf141 C6orf15 CABYR CACYBP CAD CAGE1 CANT1 CAPN14 CAPZA1 CARM1 CASP14 CATSPERQ CBLC CBX2 CCDC138 CCDC14 CCDC167 CCDC177 CCNB1 CCNE1 CCNE2 CCSAP CCT2 CCT3 CCT4 CCT5 CCT6A CDC20 CDC25A CDC25C CDC45 CDC5L CDC6 CDCA3 CDCA5 CDCA8 CDIN1 CDK1 CDK2AP1 CDKN2A CDKN3 CDYL CEACAM5 CEACAM7 CEBPG CECR2 CELSR3 CEMIP CENPA CENPE CENPF CENPN CENPW CENPX CEP250 CEP55 CEP72 CHAC1 CHAC2 CHAF1A CHRNA5 CKAP2L CKS1B CKS2 CLCA4 CLPB CLSPN CMSS1 CNOT11 CNOT3 CNOT9 CNTNAP4 COA7 COP1 COPB2 CPA4 CPT1C CRYBG2 CSE1L CSF3 CSPG5 CTPS1 CUL4A CXADR CXCL1 CXCL11 CXCL8 CYB5R2 CYFIP1 CYP1A1 CYP4F3 CYP4F8 DARS2 DCAF12 DCAF13 DCBLD1 DCST1 DCTPP1 DCUN1D5 DDIAS DDN DDX21 DDX39A DDX52 DEFB4A DEPDC1 DGAT2 DHRS2 DHX15 DHX32 DHX37 DIO3 DKK4 DLX6 DMRTA2 DNA2 DNAAF2 DNAJA1 DNAJB11 DNM1L DONSON DPF1 DPH2 DPP3 DQX1 DSC2 DSCC1 DSG1 DSG4 DSPP DTL DTX2 DTX3L DUSP10 DUSP7 DYNLL1 E2F7 EBNA1BP2 EBPL ECE2 ECT2 EFNA3 EFNA4 EHF EI24 EIF3J EIF4EBP1 EIF4G1 EIF6 ELOC ELOVL1 EME1 EMP2 EN2 ENAH ENTR1 ENTREP3 ENY2 EPHB3 EPHB4 EPOP EPPK1 ERF ERVMER34-1 ESPL1 ESRP1 ESRP2 ETV2 EXO1 EXOSC4 F12 FABP5 FADS1 FAM111B FAM25A FANCA FASN FBLIM1 FBXL6 FBXO45 FEN1 FFAR2 FGFR3 FKBP11 FKBP4 FLAD1 FOXE3 FOXK2 FOXL2NB FOXM1 FOXRED2 FRAT2 FSAF1 FST FSTL5 FXYD3 FZD10 G3BP1 GALNT1 GALP GALR2 GALR3 GARS1 GART GBX1 GCH1 GEN1 GFOD1 GFY GGH GINS1 GINS4 GLO1 GLYATL3 GNAI3 GNAT1 GNL3 GPATCH4 GPR153 GPR157 GPR158 GPR180 GPR19 GRP GRWD1 GSTCD GTF2H3 GTPBP4 GTSE1 H2AC12 H2AC16 H2AC20 H2AC4 H2AC7 H2AZ1 H2BC17 H2BC7 H3C4 H4C1 HACD2 HAUS8 HDGF HEATR3 HELZ2 HES2 HES5 HJURP HMGCS1 HMX2 HOXB13 HR HROB HSP90AA1 HSPB3 HSPE1 HSPH1 HTR1D HYAL3 IARS1 IDI1 IER3 IGF2 IL1A IL1RN IL20 IMP4 IMPDH1 INTS7 IPO9 IQGAP3 ISG20L2 ISL2 ITGB4 ITLN2 JPT1 KCMF1 KCNK6 KCTD5 KDM5B KIF14 KIF18B KIF20A KIF23 KIF2C KIFC1 KLF16 KLF3 KNL1 KNOP1 KPNA2 KPNA3 KPNA4 KPNA7 KPRP KRT10 KRT23 KRT37 KRT4 KRT6B KRT75 KRT77 KRT80 KRT9 KRTAP19-1 KRTCAP3 LAD1 LCE1E LENG9 LGALS9B LGALS9C LGR5 LHX2 LHX5 LIN28B LIN9 LIPM LRRC42 LRRC59 LRRC8E LSG1 LSS LYPD6 MAB21L4 MACROH2A1 MAD2L1 MAD2L1BP MAPK6 MARK2 MARS1 MARVELD3 MAST1 MASTL MCM10 MCM4 MCM5 MCM8 MED19 MED20 MEIOSIN MELK METTL2A METTL5 METTL8 MEX3D MFAP2 MFN1 MFSD2B MIP MMADHC MMP10 MMP12 MMP3 MOCOS MOGAT2 MPV17L2 MPZL1 MRAP2 MRPL12 MRPL13 MRPL19 MRPL2 MRPL37 MRPS10 MRTO4 MTBP MTERF3 MTFR2 MTHFD2 MTIF2 MUC2 MYBL2 MZT1 NAA20 NAA25 NAA50 NACC1 NCAPG NCAPH NDC1 NDC80 NECTIN1 NEK2 NHLRC1 NHSL1 NIFK NIPAL2 NKPD1 NKX1-2 NKX2-5 NLRP10 NMD3 NME1 NOCT NOD2 NOL10 NOL6 NOLC1 NOP16 NOP2 NOP56 NOTUM NPW NRARP NRAS NSUN2 NT5DC2 NTAQ1 NUF2 NUP205 NUP35 ONECUT1 OR1F1 OR1J1 ORC1 ORC6 ORMDL2 OTUB2 OTX1 PABPC4 PADI3 PAICS PAK1IP1 PALB2 PAQR4 PARPBP PAWR PBK PCSK9 PDCD2L PDCD5 PDIA6 PEDS1 PERP PFDN2 PGAM5 PI3 PIEZO1 PIF1 PIGN PIGW PIGX PITPNB PITPNM3 PITX1 PITX2 PKP3 PLA2G4E PLCB3 PLEKHG5 PLEKHG6 PLK1 PLPP2 PLXNA1 PNO1 PNPT1 POC1A POLE2 POLQ POLR1G POLR2H POLR2K POLR3G POP1 POPDC3 PPARGC1B PPAT PPIL1 PPM1G PPME1 PPP1R14B PPP2R1B PPRC1 PRC1 PRDM13 PRDM9 PRELID3B PRIM2 PRPF4 PRR11 PRR9 PRRT4 PSAT1 PSMA7 PSMB2 PSMB3 PSMB4 PSMB5 PSMC4 PSMD1 PSMD11 PSMD12 PSMD14 PSMD2 PSMD3 PSMD4 PSMD7 PSME4 PSMG1 PSRC1 PSTPIP2 PTDSS1 PTGES3L-AARSD1 PTGFRN PTK6 PTRH2 PUF60 PUM3 PUS7 PUSL1 PYGL QTRT2 R3HDM4 RAB10 RAB8A RABEPK RABIF RAC3 RACGAP1 RAD51AP1 RAD51AP2 RAD54B RAET1L RANBP1 RANGAP1 RAPGEFL1 RARS1 RAX RCE1 RCOR2 RECQL4 REEP4 RFC3 RFC4 RFWD3 RHBDL2 RHCG RHOV RIPK2 RLBP1 RNASEH1 RNF223 RNF8 ROS1 RPE RPL3L RPN1 RPN2 RPP40 RRM2 RRP15 RRP36 RRS1 RTCA RUMY1 RUMY2 RUMY3 RUSC1 S100A16 S100A7 S100A7A S100P SAC3D1 SACK1C SACK1D SACK1E SACK1G SACK1H SAMD4B SAP130 SAPCD2 SASS6 SCAMP3 SCRIB SDF2L1 SDR9C7 SEC61A1 SELENOI SEM1 SENP5 SERINC5 SERPINB13 SF3B4 SFN SGO1 SHCBP1 SHD SHMT2 SIGMAR1 SIM2 SIX3 SKA1 SKP2 SLC1A5 SLC25A22 SLC25A32 SLC25A33 SLC26A6 SLC27A4 SLC2A6 SLC31A1 SLC35B1 SLC35G1 SLC38A12 SLC39A2 SLC52A2 SLC5A6 SLC6A2 SLC71A2 SLC7A1 SLC7A11 SLC7A5 SLCO1B3 SLIRP SLURP1 SMIM13 SMIM45 SMPD4 SNRPC SNRPD1 SNRPF SP9 SPACA4 SPAG1 SPAG5 SPC24 SPDEF SPDYC SPINDOC SPRR1A SPRR2A SPRR2D SPRR2E SPRR2F SPRR2G SPRR4 SPTSSA SQLE SRD5A1 SRM SRPK1 SRPRB SS18L1 STAMBP STARD5 STEAP3 STIL STIP1 STK35 STK38 STMN1 STX19 SULT2B1 SYNJ2 TACC3 TAF13 TAGLN2 TARS1 TBR1 TBX20 TDG TEAD4 TEDC2 TERT TET3 TEX19 TEX46 TFG TFR2 TFRC TGM3 THEM6 THOP1 TICRR TIMELESS TIMM17A TK1 TLCD3A TLX2 TLX3 TMC7 TMEM132A TMEM14A TMEM184A TMEM201 TMEM63B TMEM95 TMEM97 TNF TNFRSF25 TNK1 TNNT1 TOMM40 TONSL TPX2 TRAF4 TRAF7 TRIM11 TRIM25 TRIM26 TRIM72 TRIP13 TRMT6 TROAP TSACC TSKU TSPAN15 TTLL12 TTLL4 TTPAL TUBB TUBG1 TUFT1 TXN TXNDC12 TXNDC17 UBE2C UBE2K UBE2O UBE2S UBE2T UBE2V2 UBQLN4 UCHL5 UCK2 UCN2 UFD1 UGGT1 UMPS UPK1A UQCC2 URB2 USP43 USP6NL UTP6 VANGL1 VARS1 VAX1 VAX2 VPS26A VSNL1 WDR12 WDR3 WDR4 WDR43 WDR45B WDR5 WDR62 WDR75 WEE1 XDH XRCC2 YES1 YIF1A YIF1B YRDC YWHAQ YWHAZ ZBTB5 ZBTB7B ZC3H12A ZHX1-C8orf76 ZIC1 ZIC2 ZIC5 ZMPSTE24 ZMYND19 ZNF121 ZNF296 ZNF35 ZNF473 ZNF562 ZNF593 ZP3 ZWILCH ZWINT

Column: supplementary_data_1_bbaf252.xlsx-Sheet1-Unnamed_1
Genes (831): AACS AADACL2 ABCB11 ABCE1 ABCF1 ABI1 ABT1 ACACA ACOT7 ACTL6A ACTL8 ADAM15 ADAMDEC1 ADH7 ADIPOR1 ADORA2B AKR1B15 AKT1S1 ALG3 ANAPC11 ANKRD13B ANKRD35 ANLN AP2S1 APCDD1 APOBEC3B ARHGAP11A ASPM ATAD2 ATAD3A ATG9B ATP1B3 ATP2A2 AUNIP AUP1 AURKA AURKB AVPI1 B3GALNT2 B4GALNT4 B4GALT2 BAK1 BCAS1 BCL10 BCL2L12 BCL3 BEND3 BEST2 BICDL2 BIRC5 BLOC1S3 BMAL2 BMS1 BOLA3 BOP1 BPIFB4 BRI3BP BRIP1 BUB1 BYSL CABYR CACYBP CAD CAGE1 CANT1 CAPN14 CAPZA1 CARM1 CASP14 CATSPERQ CBLC CBX2 CCDC138 CCDC14 CCDC167 CCDC177 CCNB1 CCNE1 CCNE2 CCSAP CCT2 CCT3 CCT4 CCT5 CCT6A CDC20 CDC25A CDC25C CDC45 CDC5L CDC6 CDCA3 CDCA5 CDCA8 CDK1 CDK2AP1 CDKN2A CDKN3 CDYL CEACAM5 CEACAM7 CEBPG CECR2 CELSR3 CEMIP CENPA CENPE CENPF CENPN CENPW CENPX CEP250 CEP55 CEP72 CHAC1 CHAC2 CHAF1A CHRNA5 CKAP2L CKS1B CKS2 CLCA4 CLPB CLSPN CMSS1 CNOT11 CNOT3 CNOT9 CNTNAP4 COA7 COP1 COPB2 CPA4 CPT1C CRYBG2 CSE1L CSF3 CSPG5 CTPS1 CUL4A CXADR CXCL1 CXCL11 CXCL8 CYB5R2 CYFIP1 CYP1A1 CYP4F3 CYP4F8 DARS2 DCAF12 DCAF13 DCBLD1 DCST1 DCTPP1 DCUN1D5 DDIAS DDN DDX21 DDX39A DDX52 DEFB4A DEPDC1 DGAT2 DHRS2 DHX15 DHX32 DHX37 DIO3 DKK4 DLX6 DMRTA2 DNA2 DNAAF2 DNAJA1 DNAJB11 DNM1L DONSON DPF1 DPH2 DPP3 DQX1 DSC2 DSCC1 DSG1 DSG4 DSPP DTL DTX2 DTX3L DUSP10 DUSP7 DYNLL1 E2F7 EBNA1BP2 EBPL ECE2 ECT2 EFNA3 EFNA4 EHF EI24 EIF3J EIF4EBP1 EIF4G1 EIF6 ELOC ELOVL1 EME1 EMP2 EN2 ENAH ENTR1 ENTREP3 ENY2 EPHB3 EPHB4 EPOP EPPK1 ERF ERVMER34-1 ESPL1 ESRP1 ESRP2 ETV2 EXO1 EXOSC4 F12 FABP5 FADS1 FAM111B FAM25A FANCA FASN FBLIM1 FBXL6 FBXO45 FEN1 FFAR2 FGFR3 FKBP11 FKBP4 FLAD1 FOXE3 FOXK2 FOXL2NB FOXM1 FOXRED2 FRAT2 FST FSTL5 FXYD3 FZD10 G3BP1 GALNT1 GALP GALR2 GALR3 GARS1 GART GBX1 GCH1 GEN1 GFOD1 GFY GGH GINS1 GINS4 GLO1 GLYATL3 GNAI3 GNAT1 GNL3 GPATCH4 GPR153 GPR157 GPR158 GPR180 GPR19 GRP GRWD1 GSTCD GTF2H3 GTPBP4 GTSE1 H2AC12 H2AC16 H2AC20 H2AC4 H2AC7 H2AZ1 H2BC17 H2BC7 H3C4 H4C1 HACD2 HAUS8 HDGF HEATR3 HELZ2 HES2 HES5 HJURP HMGCS1 HMX2 HOXB13 HR HROB HSP90AA1 HSPB3 HSPE1 HSPH1 HTR1D HYAL3 IARS1 IDI1 IER3 IGF2 IL1A IL1RN IL20 IMP4 IMPDH1 INTS7 IPO9 IQGAP3 ISG20L2 ISL2 ITGB4 ITLN2 JPT1 KCMF1 KCNK6 KCTD5 KDM5B KIF14 KIF18B KIF20A KIF23 KIF2C KIFC1 KLF16 KLF3 KNL1 KNOP1 KPNA2 KPNA3 KPNA4 KPNA7 KPRP KRT10 KRT23 KRT37 KRT4 KRT6B KRT75 KRT77 KRT80 KRT9 KRTAP19-1 KRTCAP3 LAD1 LCE1E LENG9 LGALS9B LGALS9C LGR5 LHX2 LHX5 LIN28B LIN9 LIPM LRRC42 LRRC59 LRRC8E LSG1 LSS LYPD6 MAB21L4 MACROH2A1 MAD2L1 MAD2L1BP MAPK6 MARK2 MARS1 MARVELD3 MAST1 MASTL MCM10 MCM4 MCM5 MCM8 MED19 MED20 MEIOSIN MELK METTL2A METTL5 METTL8 MEX3D MFAP2 MFN1 MFSD2B MIP MMADHC MMP10 MMP12 MMP3 MOCOS MOGAT2 MPV17L2 MPZL1 MRAP2 MRPL12 MRPL13 MRPL19 MRPL2 MRPL37 MRPS10 MRTO4 MTBP MTERF3 MTFR2 MTHFD2 MTIF2 MUC2 MYBL2 MZT1 NAA20 NAA25 NAA50 NACC1 NCAPG NCAPH NDC1 NDC80 NECTIN1 NEK2 NHLRC1 NHSL1 NIFK NIPAL2 NKPD1 NKX1-2 NKX2-5 NLRP10 NMD3 NME1 NOCT NOD2 NOL10 NOL6 NOLC1 NOP16 NOP2 NOP56 NOTUM NPW NRARP NRAS NSUN2 NT5DC2 NTAQ1 NUF2 NUP205 NUP35 ONECUT1 OR1F1 OR1J1 ORC1 ORC6 ORMDL2 OTUB2 OTX1 PABPC4 PADI3 PAICS PAK1IP1 PALB2 PAQR4 PARPBP PAWR PBK PCSK9 PDCD2L PDCD5 PDIA6 PEDS1 PERP PFDN2 PGAM5 PI3 PIEZO1 PIF1 PIGN PIGW PIGX PITPNB PITPNM3 PITX1 PITX2 PKP3 PLA2G4E PLCB3 PLEKHG5 PLEKHG6 PLK1 PLPP2 PLXNA1 PNO1 PNPT1 POC1A POLE2 POLQ POLR1G POLR2H POLR2K POLR3G POP1 POPDC3 PPARGC1B PPAT PPIL1 PPM1G PPME1 PPP1R14B PPP2R1B PPRC1 PRC1 PRDM13 PRDM9 PRELID3B PRIM2 PRPF4 PRR11 PRR9 PRRT4 PSAT1 PSMA7 PSMB2 PSMB3 PSMB4 PSMB5 PSMC4 PSMD1 PSMD11 PSMD12 PSMD14 PSMD2 PSMD3 PSMD4 PSMD7 PSME4 PSMG1 PSRC1 PSTPIP2 PTDSS1 PTGES3L-AARSD1 PTGFRN PTK6 PTRH2 PUF60 PUM3 PUS7 PUSL1 PYGL QTRT2 R3HDM4 RAB10 RAB8A RABEPK RABIF RAC3 RACGAP1 RAD51AP1 RAD51AP2 RAD54B RAET1L RANBP1 RANGAP1 RAPGEFL1 RARS1 RAX RBM8A RCE1 RCOR2 RECQL4 REEP4 RFC3 RFC4 RFWD3 RHBDL2 RHCG RHOV RIPK2 RLBP1 RNASEH1 RNF223 RNF8 ROS1 RPE RPL3L RPN1 RPN2 RPP40 RRM2 RRP15 RRP36 RRS1 RTCA RUMY1 RUMY2 RUMY3 RUSC1 S100A16 S100A7 S100A7A S100P SAC3D1 SACK1C SACK1D SACK1E SACK1G SACK1H SAMD4B SAP130 SAPCD2 SASS6 SCAMP3 SCRIB SDF2L1 SDR9C7 SEC61A1 SELENOI SEM1 SENP5 SERINC5 SERPINB13 SF3B4 SFN SGO1 SHCBP1 SHD SHMT2 SIGMAR1 SIM2 SIX3 SKA1 SKP2 SLC1A5 SLC25A22 SLC25A32 SLC25A33 SLC26A6 SLC27A4 SLC2A6 SLC31A1 SLC35B1 SLC35G1 SLC38A12 SLC39A2 SLC52A2 SLC5A6 SLC6A2 SLC71A2 SLC7A1 SLC7A11 SLC7A5 SLCO1B3 SLIRP SLURP1 SMIM13 SMIM45 SMPD4 SNRPC SNRPD1 SNRPF SP9 SPACA4 SPAG1 SPAG5 SPC24 SPDEF SPDYC SPINDOC SPRR1A SPRR2A SPRR2D SPRR2E SPRR2F SPRR2G SPRR4 SPTSSA SQLE SRD5A1 SRM SRPK1 SRPRB SS18L1 STAMBP STARD5 STEAP3 STIL STIP1 STK35 STK38 STMN1 STX19 SULT2B1 SYNJ2 TACC3 TAF13 TAGLN2 TARS1 TBR1 TBX20 TDG TEAD4 TEDC2 TERT TET3 TEX19 TEX46 TFG TFR2 TFRC TGM3 THEM6 THOP1 TICRR TIMELESS TIMM17A TK1 TLCD3A TLX2 TLX3 TMC7 TMEM132A TMEM14A TMEM184A TMEM201 TMEM63B TMEM95 TMEM97 TNF TNFRSF25 TNK1 TNNT1 TOMM40 TONSL TPX2 TRAF4 TRAF7 TRIM11 TRIM25 TRIM26 TRIM72 TRIP13 TRMT6 TROAP TSACC TSKU TSPAN15 TTLL12 TTLL4 TTPAL TUBB TUBG1 TUFT1 TXN TXNDC12 TXNDC17 UBE2C UBE2K UBE2O UBE2S UBE2T UBE2V2 UBQLN4 UCHL5 UCK2 UCN2 UFD1 UGGT1 UMPS UPK1A UQCC2 URB2 USP43 USP6NL UTP6 VANGL1 VARS1 VAX1 VAX2 VPS26A VSNL1 WDR12 WDR3 WDR4 WDR43 WDR45B WDR5 WDR62 WDR75 WEE1 XDH XRCC2 YES1 YIF1A YIF1B YRDC YWHAQ YWHAZ ZBTB5 ZBTB7B ZC3H12A ZIC1 ZIC2 ZIC5 ZMPSTE24 ZMYND19 ZNF121 ZNF296 ZNF35 ZNF473 ZNF562 ZNF593 ZP3 ZWILCH ZWINT

Column: supplementary_data_4_bbaf252.xlsx-Sheet1-Unnamed_2
Genes (120): ADAM23 AHRR AJAP1 ALX4 ASCL1 ASCL2 ASTN1 BARHL2 BCAT1 BMP3 CADM1 CASZ1 CCDC181 CDO1 DAPK1 DOCK10 EMX1 EOMES EPB41L3 EYA4 FOXE1 GATA4 GATA5 GDNF GHSR GNB4 GPX3 HOPX HOXA1 HOXA9 HOXD10 HOXD11 HS3ST2 IGFBP3 IKZF1 IRF4 IRF8 ITGA4 ITPRIPL1 JAM3 KCNA3 KCNQ5 KLK10 KMT2C LDHB LHX8 MAL MARCHF11 MDFIC MT1M MYL9 MYOD1 NDRG4 NELL1 NEUROG1 NGFR NID2 NKX1-1 NPTX2 NPY ONECUT2 OSMR OSR1 OTOP2 OTX1 PAX1 PCDH17 PCDHGB6 PENK PFKP PITX2 POU4F2 PRDM14 PRIMA1 PTGDR PTGER4 RASSF1 RASSF2 RUNX3 RXFP3 SALL3 SCGB3A1 SDC2 SEPTIN9 SFRP1 SFRP2 SHOX2 SLC35F1 SLIT2 SNCA SOX1 SOX17 SPAG6 SPINT2 SRD5A2 SST ST6GALNAC5 SULF2 SYNE1 TAC1 TAFA4 TBX15 TBX2 TFPI2 TMEFF2 TOX2 TSPYL5 TWIST1 UNCX VIM WIF1 ZIC1 ZNF132 ZNF154 ZNF568 ZNF569 ZNF582 ZNF671 ZNF682 ZSCAN1
